Paper: PMC13684296 (part 1 of 2)
Gene lists read by software from the paper's tables and supplementary files (Rummagene). Names were converted to human gene symbols, whatever the organism studied; row order is not kept.

Column: pnas.2613054123.sd02.pdf-1-MIAT
Genes (49): ADAMTS16, ADCY7, ANTXR1, AZGP1, C1QTNF3, CCN4, CILP2, CNTN1, COL10A1, COL11A1, COL12A1, COL1A1, COL1A2, COL5A1, COL8A2, DOCK5, F13A1, FASN, FN1, FNDC1, GALNT5, GJB2, GXYLT2, ITGA11, KCND2, KIF26B, KLK4, KRT19, KRT7, LRRC15, MMP11, MUC1, MUCL1, PCDH7, PLPP4, PTPRD, PTPRF, RUNX2, SALL4, SCGB2A2, SDC1, SLC24A2, SPINT2, ST6GAL2, SYNDIG1, THBS2, TRIM59, TSTD1, ZNF469

Column: pnas.2613054123.sd02.pdf-2-FHOD3
Genes (48): ADAM12, AEBP1, ALDH1B1, ASPN, ATP1B1, CDH11, CDKN2A, CHPF, CMTM4, COL16A1, COL3A1, COL5A2, COL6A1, COL8A1, CTHRC1, DIO2, DPYSL3, ENPP1, EPHB3, FIBIN, FZD1, GPC1, GPC6, HSD17B6, HTRA3, IL20RA, INHBA, ITGBL1, KIAA0930, LGALS1, MMP14, MRC2, NTM, PDGFC, PODNL1, PRDM6, RAC3, RUNX1, SCUBE2, SERINC2, SLC12A8, SLC38A5, SPON1, STEAP2, TENM3, TENM4, TNFRSF19, UCHL1

Column: pnas.2613054123.sd02.pdf-3-ROR2
Genes (48): ADAMTS2, ARFGAP1, BNC2, C1QTNF6, C1orf56, CADM1, CMTM3, COL6A2, COL6A3, DSG2, EVC, GALNT10, GAS1, GREM1, ITGB5, KRT8, LMO7, MARVELD1, MATN3, MEGF6, MFAP2, MXRA5, NBL1, NBPF14, NKD2, P3H3, PALLD, PDE7A, PLXNA3, PLXNC1, PTGFRN, PTK7, PXDN, PYCR1, RAB31, RIN2, SCARF2, SGCD, SH3PXD2A, SLC41A2, SNX30, SPARC, SPOCK1, SUGCT, TIMP2, TRPS1, VCAN, VDR

Column: pnas.2613054123.sd02.pdf-4-GLIS2
Genes (45): ADAM19, ALDH1L2, APOBEC3C, ARHGAP28, ARHGAP32, ATP10A, ATP5F1E, ATP5MG, ATP5MJ, B4GALT1, BCAT1, BEND6, CERCAM, CFAP410, CNN2, CRABP2, CREB3L1, CTSK, DIP2C, EDIL3, EPS8L2, FGF1, GPC4, KDELR3, KIAA1217, LOX, MOXD1, MTLN, NBPF9, NOX4, P3H4, P4HA3, PLAU, POSTN, RARRES2, SELENOM, SEMA3C, SEPTIN11, SGIP1, SMYD3, SULF1, TIMP3, TMEM45A, XYLT1, ZBTB47

Column: pnas.2613054123.sd02.pdf-5-DNM1
Genes (41): ALDH18A1, ANKH, ANKS3, ARMC9, ATP5MC1, ATP5ME, ATP5MF, BHLHE41, CAPG, CCDC74A, CDK14, CENPP, CILP, ERBB2, FMOD, HEPH, HMCN1, IL16, KRT18, LOXL1, LRP1, LUM, MAN2A1, MBOAT2, MICAL2, MMP2, MTSS2, NOTCH2, PLAUR, PLXDC2, PTPRU, RGS10, SFRP2, SLC2A10, SLC5A3, SLC7A8, SMCO4, THBS3, TTC3, VMP1, ZFHX4

Column: pnas.2613054123.sd02.pdf-6-CST1
Genes (45): ARSI, CCL11, CCN4, CHRNA1, COL10A1, COL11A1, COL8A1, COL8A2, COMP, CST2, CYP26A1, DEPDC7, DRD4, EPYC, F13A1, FNDC1, GJB2, GRP, HSD17B6, IGFL2, INHBA, KANK4, KLK4, LAMP5, LRRC15, MATN3, MEGF10, MFAP2, MMP11, MMP13, MMP3, MMP7, NKX3-2, NTM, PLPP4, PODNL1, POSTN, RFLNA, SCT, SLC24A2, ST6GAL2, ST6GALNAC5, SYNDIG1, VSNL1, WNT2

Column: pnas.2613054123.sd02.pdf-7-CILP
Genes (49): ADAMTS2, AEBP1, APELA, ARSL, ASPN, C1QTNF3, C3orf80, C5orf46, CEMIP, COL12A1, COL1A1, CORIN, CREB3L1, CTHRC1, CYS1, DERL3, DIO2, F2RL2, FHOD3, FST, GALNT5, GXYLT2, ITGA11, ITGBL1, KIAA1549L, KIF26B, LMO7, LOXL1, MXRA5, NALCN, NOX4, NRG1, P4HA3, PDGFC, RORB, RUNX2, SDC1, SLAMF8, SPOCK1, SRPX2, SUGCT, SULF1, TENM3, TENM4, TM6SF2, TNFSF4, UBE2QL1, VDR, ZNF469

Column: pnas.2613054123.sd02.pdf-8-SLC12A8
Genes (49): ADAM12, ADAMTS16, ALDH1L2, ANTXR1, APBA2, AZIN2, BHLHE41, CDH11, CERCAM, CHPF, CILP2, CMKLR2, COL1A2, COL3A1, COL5A1, COL5A2, CXCL11, CXCL9, EYA2, FAP, FIBIN, FN1, FZD1, GLRB, GPC6, GREM1, HS3ST3A1, HTRA3, KCND2, LUM, MICAL2, MMP14, MOXD1, NINJ2, NKD2, NRK, OLFM2, OXT, PCDH7, PDPN, PLAU, PLXNC1, PPEF1, SALL4, SGCD, SLITRK4, STRA6, THBS2, WNT5A

Column: pnas.2613054123.sd02.pdf-9-PRDM6
Genes (51): ADAMTS12, ADCY7, ADGRB2, ALPK2, C1QTNF6, CDKN2A, CDKN2B, CLEC11A, CLMP, CNTN1, COL16A1, COL6A3, CTSK, ENPP1, EVC, FZD2, GLIS1, IL20RA, ISLR, ITGB5, LRRC17, LTBP2, MXRA8, NEGR1, NUDT10, OMD, P3H3, PTK7, PTPRD, PYCR1, RAB31, RAMP1, RASL11B, RCN3, RGS4, ROR2, SCARF2, SCUBE2, SFRP2, SLC1A3, SLC38A5, SPOCD1, SPON1, TBX5, TMEM119, TNFAIP6, TRIM59, VCAN, WNT5B, ZNF365, ZNF668

Column: pnas.2613054123.sd02.pdf-10-GALNT1
Genes (39): ACKR4, ALDH1B1, BEND6, CNN2, COL24A1, COL6A1, COPZ2, EDIL3, ENC1, EVA1A, EVI2A, FAT3, FGF1, FOXF2, FRMD6, GLIS2, GLT8D2, GPX8, HHIPL1, ISM1, KDELR3, KIAA1755, NBL1, OTULINL, PLXDC2, PRICKLE1, PTGER2, PTGFRN, RARRES2, RGS17, SCG5, SGIP1, SMCO4, SORCS2, TMEM200A, TNFRSF19, TNFSF13B, TNN, TSKU

Column: pnas.2613054123.sd02.pdf-11-ESM1
Genes (50): AFAP1L1, ALPK3, APLN, APLNR, BCL6B, BTNL9, CA2, CALCRL, CD1D, CD300LG, CPNE5, CXXC4, DENND11, DYSF, EXOC3L1, EXOC3L2, F2RL3, FCN3, FLT1, FLT4, FOLH1, GSDMC, HAPLN1, HECW2, INSR, KCNE3, KCNK5, KCNN2, KCNN3, KCNQ1, KDR, KLHL6, LRRC4, LY6H, MCF2L, MMP15, NOTCH4, NRCAM, P2RY6, P2RY8, PCDH12, PCDH17, PODXL, RASGRP3, SCN4A, SEMA3F, SPTBN5, TM4SF18, TMEM233, TNFRSF4

Column: pnas.2613054123.sd02.pdf-12-RAPGEF4
Genes (50): ABCG2, ADGRG1, ADGRL4, ARHGEF15, CDA, CDH5, CHST1, COL13A1, DLL4, DYNLT5, FAM167B, FUT1, GABRD, GRAP, GRB10, GRPEL2, HOXD10, ITGA6, ITGA9, JAG2, N4BP3, NETO2, NOS3, NOVA2, NRROS, P2RY1, PDGFB, PLCB1, PLEK2, PLEKHG5, PLVAP, PREX1, RBP7, ROBO4, SCAMP5, SHANK3, SHROOM4, SLC52A3, SLCO2A1, SPAAR, SPRY4, ST3GAL6, ST6GALNAC3, STC1, TIE1, TIPE1, TNFRSF25, TSPAN18, VWA1, ZNF366

Column: pnas.2613054123.sd02.pdf-13-SCHIP1
Genes (50): ABI3, ACE, ADAMTS7, ADAMTSL2, ADGRF5, ARAP3, ARHGAP27, BDKRB2, CAPN11, CASKIN2, CD200, CD34, CD93, CDH13, CDYL2, CLEC14A, CLIC5, COL4A1, CRACDL, DENND3, DGKD, DIPK2B, DOCK4, DOCK6, DOCK9, EFNA1, ELFN1, GIPC3, GPIHBP1, INPP5D, KANK3, LYN, NR5A2, PALD1, PROSER2, PTPRB, RAMP3, RAPGEF5, RASAL3, SCARF1, SH3TC1, SOX11, SOX18, SOX7, ST8SIA4, STAB1, TBXA2R, TEK, TMC7, ZNF467

Column: pnas.2613054123.sd02.pdf-14-MPZL2
Genes (51): ABCG1, ADCY4, CASP10, CCM2L, CHD7, CSGALNACT1, DACH1, DGKE, DISC1, DUSP6, EFNB2, EGFL7, EHD4, EMCN, EPHB4, ESAM, FGF12, FRMD4B, GALNT18, HIP1R, HLX, HOXD9, HS3ST1, HSPG2, HYAL2, ITGA2, IVNS1ABP, JUP, KIF26A, LRRC8C, MTSS1, NHERF2, NOL4L, PDE2A, PITPNM2, PLXNA2, PLXND1, PPP1R13B, PRKCH, RAMP2, RAPGEF1, RASIP1, RNASE1, SEMA6B, SPOCK2, TAL1, THSD1, TMEM255B, TP53I11, USHBP1, VWF

Column: pnas.2613054123.sd02.pdf-15-PTPRM
Genes (42): ABCB1, AFDN, ARHGAP31, ARHGEF3, CEMIP2, COL21A1, CYYR1, DIPK1B, EDNRB, ELK3, ENG, ETS1, FGD5, FMNL3, GNG7, INHBB, IRAG2, JCAD, LMO2, LPAR6, LRATD1, MAGI1, MGAT4A, MMRN2, MYCT1, MYO10, NPR1, PECAM1, PIK3C2B, RUNDC3B, SFMBT2, SGK1, SH2B3, SH2D3C, STARD4, TBCD, TCIM, TMCC3, TMEM88, TNK2, TSPAN13, VASH1

Column: pnas.2613054123.sd02.pdf-16-CSF3
Genes (49): ACKR1, ADAMTS18, ADGRG6, ADM5, B3GNT3, C2CD4B, CADM3, CCDC68, CCL23, CDH26, CNKSR3, CORO2A, CRTAC1, CSF2RB, DNASE1L3, DOC2B, ELOVL7, G0S2, GABRA2, HLA-DOA, HLA-DQA1, HLA-DQA2, HLA-DRA, KIF19, LHX6, LIFR, LRATD2, LRG1, LRRC1, MEOX1, MYRIP, OLFM1, PLCXD3, PLEKHA7, PTAFR, RAB3C, SELE, SELP, SEMA3E, SNAP25, SNTG2, SYT15, TACR1, TLL1, TMEM273, TPO, TRPM6, TSPAN7, ZNF385D

Column: pnas.2613054123.sd02.pdf-17-CYSLTR1
Genes (50): ADAM23, AQP1, CALML4, CAVIN2, CCDC178, CCDC69, CCL14, CD74, CDKN3, CLEC1A, CLEC7A, CNTNAP3, CNTNAP3B, COL17A1, CYTL1, DENND2D, DIPK2B, EDN1, EPB41L3, GNA14, HLA-DMA, HLA-DMB, HLA-DPA1, HLA-DPB1, HLA-DQB1, HLA-DQB2, HLA-DRB1, HLA-DRB5, IL33, ITPKC, LPCAT4, MET, MMRN1, NOSTRIN, PCDH19, RALGAPA2, RAMP3, RASA4, RHOU, RND1, SAMD5, SLC10A6, SLCO4A1, SNCA, SPATA6L, SPNS2, ST6GALNAC1, TPD52L1, TRABD2B, VWF

Column: pnas.2613054123.sd02.pdf-18-AVPR2
Genes (50): ADAMTS9, ADD2, ADRB2, C6orf141, C7, CCSER1, CD79B, CDC42EP3, CFI, CLU, CNR1, CPVL, CPXM2, DUSP23, ETS2, EVA1C, FAM110D, GIMAP7, IL6, ITGB4, LCN6, MALL, MAOA, MCTP1, MRTFB, MYO5C, NCOA7, NR5A2, PKP4, PRCP, PTK2B, RASSF9, RCAN1, RPGR, SCARB1, SCN3B, SEMA6A, SERPINF2, SH2B2, SH3BGRL2, SLC1A1, SLCO2A1, SNCG, ST6GAL1, TBC1D30, TESC, TIAM1, TMEM273, TMTC1, TSPAN1

Column: pnas.2613054123.sd02.pdf-19-EMCN
Genes (51): ABCB1, ABLIM1, ABLIM2, ANKRD29, ARL4A, ASB9, C1orf115, C21orf91, CCRL2, CIITA, CLIC2, CPLX1, CTTNBP2, ENG, FAM124A, FAM241A, FLI1, FOXC1, GIMAP6, GIMAP8, GIPC2, GPR146, HAPLN3, HOXD1, ICA1, ICAM1, ICAM4, IL15, IL3RA, ITGA6, MATN2, MEOX2, MFNG, MLPH, MPZL2, NFKBID, NPDC1, PDE2A, PECAM1, PLCB4, PLVAP, SLC8A1, SOCS2, TGFBR3, TMEM70, TMTC2, TNFRSF10A, TSPAN12, TTC39A, YPEL2, ZNF267

Column: pnas.2613054123.sd02.pdf-20-PIM3
Genes (41): ABCD4, ARFGEF3, BACE2, BIRC3, CAVIN2, CEMIP2, CMIP, CTSC, CYTH1, CYYR1, DACH1, EBF3, ERG, FAM107A, FAM171A1, HRCT1, IL1R1, KLHL3, MGAT4A, MID1, MMRN2, NPR1, PALMD, PDK4, PDLIM1, RAPGEF3, RHOJ, RNASE1, RNF125, SCN1B, SELL, SLC25A25, SLC7A1, STAB1, SYBU, SYNGR2, TM4SF1, TMCC3, TMEM255B, TNFRSF10D, TNFRSF1B

Column: pnas.2613054123.sd02.pdf-21-RERGL
Genes (49): ACAN, ACTC1, ACTG2, AKAP6, ANGPT4, ARTN, ASB2, ATP1A2, CAP2, CASQ2, CNGA1, CTNNA3, DGKG, ENTPD3, FHL5, GLDN, GPR20, GPRC5C, HRH2, IL17B, ITIH3, JPH2, KCNA5, KCNAB1, KCNK3, KLHL23, LDB3, LINGO1, LRRC10B, MYH11, MYOCD, MYOM1, MYOZ1, NGF, NRIP2, NTRK2, OR51E1, OR51E2, PIP5K1B, PLN, PRPH, RBM24, RBPMS2, RGS6, SGCA, SLC38A11, SPTB, SUSD5, WFDC1

Column: pnas.2613054123.sd02.pdf-22-LRRC4B
Genes (50): ACTA2, ADAP2, ADCY5, ATP1B2, AVPR1A, CACNA1H, CACNB2, CDH6, CDK18, CKMT2, CLMN, CNN1, COXFA4L2, CRYAB, CSPG4, DES, EFHD1, FBXL13, FOXC2, HACD1, HRC, ITGA7, KCNMB1, LGI4, LMOD1, MAP3K7CL, NFASC, NMNAT2, NPY1R, NTF3, NTRK3, ODAD3, PARM1, PDE3A, PPM1L, PPP1R14A, PPP2R2B, RASL12, RCAN2, RGL3, SBSPON, SCN3A, SEMA5B, SLC6A9, SORBS2, SPEG, SYNM, TBX2, TIPE3, USP2

Column: pnas.2613054123.sd02.pdf-23-DTNA
Genes (50): ADGRL3, ADIRF, ANGPT1, C1QTNF1, C1QTNF2, C3orf70, CABP1, COX4I2, CSRP2, CYFIP2, DACT3, EGFL6, ENPEP, FOXS1, FRK, GPAT2, GRIP2, HEY2, HSPB2, HTR1F, ISYNA1, LBH, MAP3K20, MCAM, MRGPRF, MYL9, NET1, NIBAN1, NOTCH3, PDE5A, PDGFA, PGF, PHLDA2, PI15, PLEKHG3, PPP1R12B, RASGRP2, RASL11A, RCSD1, SCN4B, SEPTIN4, SERPINI1, SNTA1, SOD3, SORT1, TAGLN, TINAGL1, TMEM38B, TTLL7, WNT6

Column: pnas.2613054123.sd02.pdf-24-SOX6
Genes (51): AKAP1, AOC3, ARHGEF10L, C11orf96, CPM, CSRP1, DMD, DSTN, ECRG4, FRZB, GJC1, GUCY1A1, GUCY1B1, HEYL, HIGD1B, HSPB8, ID4, INPP4B, IRAG1, KIAA0040, LGALSL, MARK1, MFGE8, MICAL1, MOCS1, MT1A, MT1M, MTHFD2, MYLK, NCKAP5, NRGN, NTN4, PDE1B, PLCE1, POPDC2, PTP4A3, RAB20, RAB6B, RGS5, RNF150, RRAD, S100A4, SEPTIN5, SOX5, SSTR2, TMEM74B, TPM2, TPPP3, TRNP1, TRPC6, WTIP

Column: pnas.2613054123.sd02.pdf-25-ADRA2A
Genes (40): ADCY3, AJUBA, ARHGAP42, CCDC3, CD4, CKB, CRIP1, DAAM2, DBNDD2, DOCK8, DPY19L2, EBF2, EDNRA, EGFLAM, EPHA3, FADS3, FAM107B, FRMD3, ITGA3, JAG1, LAMA3, LIN7A, LTBP1, MAP2, MAPRE2, NPNT, NUDT4, OAZ2, PTGIR, PTK2, RERG, RYR2, S100A3, SLC8A1, SLIT3, SORBS1, SYNPO2, UBA2, ZFHX3, ZNF331

Column: pnas.2613054123.sd02.pdf-26-PCAT19
Genes (49): ABLIM3, ADCY4, AFAP1L1, ARHGEF15, CARD8, CCM2L, CDA, CPLX1, CYYR1, DYSF, EGFL7, ERG, ERN1, FABP4, FAM110D, FAM167B, FKBP1C, GIMAP4, GIMAP7, GIMAP8, GIPC2, GNG11, GRB10, H1-4, HOXD9, LPAR6, LYL1, MEOX1, MFNG, NHERF2, NOSTRIN, OCIAD2, PALMD, PDE2A, PIK3R3, PKN3, PRKCH, RAPGEF3, RASGRP3, RBP7, RGCC, RNASEK, RPL17, RUNDC3B, SOX18, SPP1, TMEM255B, TMEM88, UBE2V1

Column: pnas.2613054123.sd02.pdf-27-HIST1H2AC
Genes (50): ABI3, ADGRG1, ADGRL4, AFDN, AIF1L, BACC1, BCL6B, CARD16, CASP10, CD79B, CHD7, ECSCR, ETS2, FRMD4B, GATA2, GIMAP1, GIMAP6, GMFG, GPR146, GPS2, HCLS1, HEXIM1, HHEX, HLA-DRB5, IPO11, KANK3, KRT18, KRT8, MECOM, MGAT4A, NOVA2, NUDT14, PIM3, PLCB1, PPARG, PPP1R13B, PTPRN2, RAPGEF5, ROBO4, SARNP, SCARF1, SEC14L1, SOX17, SPNS2, SVIP, TAMALIN, TIPE1, TPD52L1, TSPAN13, VAMP8

Column: pnas.2613054123.sd02.pdf-28-EHD4
Genes (51): ANXA2R, ARAP3, ARL4A, C1orf115, CALCRL, CASKIN2, CCDC69, CITED4, CRYBG3, DOCK9, EFNA1, ELMO1, EXOC6, FABP5, HEY1, HLA-DMA, HSPA2, HYAL2, ICA1, ICAM2, ID1, IVNS1ABP, LYN, MAGI1, MAP3K11, MGST2, MYCT1, NME2, NPR1, NRARP, PLK2, PNP, RAMP2, RASIP1, RELL1, RNF125, S1PR1, SEMA3F, SGK1, SH2D3C, SHE, SMAD1, SMAD7, SOX7, STAB1, STMN1, TM4SF18, TMCC3, TUBA4A, ZNF467, ZNF608

Column: pnas.2613054123.sd02.pdf-29-ARGLU1
Genes (51): AP1S2, ARHGAP18, ARL15, ARRB1, CCDC85B, CD320, CD74, CDH5, CLEC1A, CRIP2, CSGALNACT1, DUSP6, ELK3, ETS1, FBXO31, FGD5, FLI1, GIMAP2, HES1, HLA-DMB, JPT1, LAMA5, LMO2, LTC4S, MLKL, MRPS24, MT-ND2, NOS3, NPDC1, PARVB, PITPNC1, PPP1R10, PRKD2, RAB4B, RAMP3, RGS3, RNASE1, RPL36A, SEMA6B, SHROOM4, SINHCAF, SNAI1, TAF1C, THSD7A, TIE1, TMEM44, TPM3, TSPAN7, UPP1, VWA1, WDR74

Column: pnas.2613054123.sd02.pdf-30-LGALS9
Genes (40): ADAM15, CADPS2, CD34, CDC37, CHCHD7, CTTNBP2NL, DIPK2B, DOCK6, DUSP2, DUSP23, FCHSD2, FKBP1A, GALNT18, GARRE1, GFOD1, GIT1, H1-2, HLA-DQB1, ITGA6, ITGB4, JARID2, JUP, LRMDA, MCTP1, MSL3, PIK3C2B, PKP4, PLCG2, PLEKHF2, PREX2, RALGAPA2, RASSF3, RBM4, RND1, SH3BGRL2, SOS1, TBCD, TLE4, TSPAN15, UBALD2

Column: pnas.2613054123.sd02.pdf-31-PRG4
Genes (50): AADAC, ABCA8, ABI3BP, ADGRD1, ADH1B, ADH1C, ANK2, AOX1, BMPER, C16orf89, C3, CCDC80, CCN5, CDON, CFD, CGREF1, CHL1, CHRDL1, CNTFR, CXCL14, EFEMP1, FAM180B, GAL, GDF10, GPC3, GREM2, HAS1, IGFBP6, LMO3, LRRN4CL, LSAMP, MMP23B, MYOC, OGN, PCOLCE2, PI16, PLA2G2A, PTGFR, PTGIS, PTX3, SCARA5, SFRP1, SFRP4, SVEP1, TNFSF14, TNNT3, TNXB, VIT, WNT11, XPNPEP2

Column: pnas.2613054123.sd02.pdf-32-ALDH1A1
Genes (50): ABCA10, ABCA9, ADAMTSL4, AKR1C1, AKR1C2, ANGPTL1, APBB1IP, BASP1, C1R, CACNB4, CDO1, COL14A1, COL4A4, CPXM1, CPZ, DCLK1, DCN, DPT, EMILIN2, F10, FGF7, GALNT12, GASK1A, GFRA1, HSD11B1, HTR2B, IGF1, IL11RA, MEDAG, MFAP4, MFAP5, MGP, MGST1, NGFR, OMD, OSR1, PAMR1, PDGFRL, PID1, PKDCC, PLP1, PODN, RARRES1, SAMD11, SEMA3C, SRPX, STEAP1, VEGFD, VIPR2, XG

Column: pnas.2613054123.sd02.pdf-33-ABCA6
Genes (50): ACKR3, ACKR4, ADAM33, ALPL, BHMT2, BICC1, BOC, C1S, CELF2, CLDN11, COLEC12, DPP4, EGFR, ELN, F3, FAM180A, FBLN1, FBLN5, FGL2, GFPT2, GPNMB, GPRC5A, GPX3, GSC, GSN, GSTM5, HSPB6, IGSF10, INMT, ISM1, KCNK15, LAMA2, LEPR, MAN1C1, MBP, MEST, NOVA1, OSR2, PLBD1, PLTP, PPL, PRELP, PRRG3, RETREG1, SCARA3, SERPINE2, SERPINF1, SFRP2, ST3GAL5, TWIST2

Column: pnas.2613054123.sd02.pdf-34-ITIH5
Genes (51): ABHD14A, AGTR1, ANG, ANKRD35, BIN1, C1QTNF2, C2, CAB39L, CCDC71L, CD248, CILP, CYBRD1, DEPTOR, DHRS3, ECM1, FBLN2, FLRT2, FMO2, FXYD1, GAS1, IGF2, LRP1, LSP1, LTBP2, MMP19, NEGR1, NFIX, OLFML3, PAPLN, PDGFRA, PLAC9, PTGDS, PTGES, RNASE4, S1PR2, SELENOP, SLC19A2, SLIT2, SLIT3, SLPI, SMOC2, SSC5D, STEAP2, TMEM119, TMEM176A, TMEM176B, TMT1A, UAP1, USP53, VGLL3, ZFHX4

Column: pnas.2613054123.sd02.pdf-35-CTSK
Genes (42): ADD3, ADM, AKAP12, APOD, BST1, CCN1, CCN2, CD302, CD68, CFH, CLU, CMBL, CTSF, DNM1, FBLN7, FBN1, FBXO17, FHL1, FMO1, FOXP2, FSTL1, FSTL3, HOXC8, LPAR1, LRP3, LUM, MITF, MMP2, NT5E, OAF, OLFML1, PCSK5, PLAGL1, PMP22, RND3, SGCE, SMPDL3A, SNED1, SSPN, THBS3, TNFAIP2, TPST1

Column: pnas.2613054123.sd02.pdf-36-HIGD1B
Genes (48): ABCC9, ADIRF, ADISSP, ARHGEF17, CCDC102B, CDH6, CHN1, COL18A1, COX4I2, COXFA4L2, CRIP1, CRYAB, DAAM2, EBF2, EFHD1, ENPEP, EPB41L1, FAM162B, FOXS1, GJC1, GUCY1A2, GUCY1B1, HEYL, INPP4B, ISYNA1, ITGA7, KCNJ8, LGI4, LHFPL6, LURAP1L, MTHFD2, NEURL1B, NOTCH3, OR51E1, PARM1, PDE1A, PDGFA, PHLDA2, PPP1R14A, PTP4A3, RASL12, RERG, RGS5, RNF152, SEPTIN4, SYNPO2, TBX2, TPPP3

Column: pnas.2613054123.sd02.pdf-37-ANO1
Genes (49): ACTA2, ADCY3, ARHGAP10, ARHGDIB, B3GNT2, C1QTNF1, CHCHD10, CISD3, COL5A3, CSRP2, CYGB, EDNRA, EGFLAM, EPS8, FAM13C, FRZB, GAMT, INAFM1, IRAG1, ITGA1, KCNS3, KIAA0040, LBH, LIMD2, MEF2C, MIEN1, MT-CO3, MT-ND2, MYLK, MYO1B, NDRG2, NDUFA13, NUDT4, OAZ2, OLFML2A, PCED1A, PDGFRB, PHLDA1, PLEKHH3, PLXDC1, PPP1R12B, PSMA2, PSMB3, RPL17, SELENBP1, SELENOK, SOD3, TINAGL1, ZEB2

Column: pnas.2613054123.sd02.pdf-38-NT5DC2
Genes (50): ABTB1, ARPC5, ATP5MK, ATP5PF, C18orf32, CALM2, CBX6, CHURC1, CSNK1E, DTX3, EBF1, EIF4A1, FADS3, FBLIM1, FEZ1, H1-0, H2AJ, HIGD1A, HNRNPH1, HOPX, LHFPL6, MAP1B, MAP7D3, MAPRE2, MFGE8, MRPL35, MRPS7, MYL9, NCK2, NDUFA6, NDUFB1, NDUFV3, NR2F2, PLAC9, PLEKHA4, PLEKHG2, PRKG1, PSMD9, PTK2, RPL36A, RPS10, S100A4, SLC25A5, SLCO3A1, SPECC1, SPTSSA, SYTL2, UBA2, ZFHX3, ZNF703

Column: pnas.2613054123.sd02.pdf-39-TCEB1
Genes (51): ARHGAP17, BLOC1S1, BOLA3, CALD1, CAMTA1, CAVIN3, CIMAP1B, COBLL1, COX17, COX7A1, COX7A2, COX7B, DDT, DSTN, FAT1, GLRX, JAG1, KLHDC8B, LDHB, MAP2K1, MDH1, METRN, MIF, MPRIP, NAB1, NDUFB2, NDUFB3, NDUFB8, NMD3, NME1, PHLDB2, PKIG, POLD4, POLR2F, PPP1CB, PSMA6, PTMA, RABGAP1, RAPH1, RBX1, RPL23, RTL8A, SDHAF3, SMTN, TAGLN, TIMM10, TIMM17B, TMEM120A, TNS1, TOB1, UQCR10

Column: pnas.2613054123.sd02.pdf-40-CPE
Genes (41): ADGRA2, C1orf54, CAMK1, CBR1, CCT8, CD44, CDC42SE1, COPS9, COX6C, CRIPT, CYCS, DKK3, EIF4EBP1, GGCT, GGT5, GSTM3, HDDC2, IFT25, IGFBP7, KNOP1, LAMA5, MRPL24, MRPL32, MRPS21, MT-ND5, NDUFA12, NDUFA5, NET1, PDCL3, PDE6D, PFDN6, PSMD4, PTEN, SLIRP, SMDT1, SOD1, SRP19, SURF2, UBE2V2, UQCR11, UQCRH

Column: pnas.2613054123.sd02.pdf-41-DCX
Genes (46): ABCA10, ABCA6, ABCA8, ABCA9, ACP5, ALX4, APOD, BOC, CAPN6, COL6A6, CRABP1, CXCL1, DLK1, FAIM2, FAM20A, FGF10, FMO1, FREM1, GALNT16, GAREM1, GSTM5, HPSE2, IGF1, IGSF10, KLK1, LAMA2, LAMC3, LPAR1, MAB21L1, NR2F1, NRXN2, OSR1, PCDH18, PID1, PLEKHH2, PLTP, PTGDS, RELN, RGMA, SCARA5, SELENOP, SLC26A5, SRPX, TAC1, TNN, VEGFD

Column: pnas.2613054123.sd02.pdf-42-MIR99AHG
Genes (51): ALDH1A1, ANKRD35, APOC1, APOE, BIN1, CDKN2C, CLSTN3, COLEC12, CXCL12, DCLK1, EGFR, EGR2, F10, F2R, F2RL2, FBLN5, FGF7, FGL2, FXYD1, GAS7, GFRA1, GPC3, GPM6B, IRS2, ITM2A, LSP1, MAFB, MFAP4, MMP19, NOVA1, PDGFD, PDGFRA, PHYHD1, PLAGL1, PLBD1, PLPP3, PRNP, PTGES, RASD1, RBP5, RNASE4, RUNX1T1, SELENOP, SFRP1, SLIT2, SMPDL3A, SPRY2, TCF7L2, TMEM176A, TMEM176B, TWIST2
